Paper: PMC9479252
Gene lists read by software from the paper's tables and supplementary files (Rummagene). Names were converted to human gene symbols, whatever the organism studied; row order is not kept.

Column: 12859_2022_4924_MOESM1_ESM.xls-All_ChIP-seq-Unnamed_1
Caption: TF. The first criterion was assessed by using publicly available ChIP-seq data (n = **1**)  Additional file 1: ChIP-seq data used for identifying regulated targets of human transcription factors
Genes (315): KLF9, SOX5, THAP1, SIN3A, LHX2, KAT8, SMC3, ZBED4, HDAC3, NR2F1, MXI1, HNF1A, PATZ1, ATF1, ATF3, USF1, SOX17, SOX9, CEBPB, ZSCAN5A, FOSL2, CBX2, HOXA2, KLF5, TFAP4, SPIB, JARID2, TFAP2B, NFE2L1, E2F6, TFAP2C, NR3C1, USF2, ETS1, NEUROG2, SIX5, ETV6, NKX2-1, HOXA9, GATA4, PHF8, E2F7, PBX1, IRF2, SMAD3, HDAC6, SREBF2, SOX2, ZKSCAN1, ATOH1, CTNNB1, OVOL2, YY1, EED, SRF, MYCN, ESR1, KDM1A, FOXG1, NELFA, TP53, MSC, SATB1, ASCL1, WRNIP1, CHD1, NSD2, KLF6, NFIA, FOXD2, CBFB, NFIC, LMO1, E2F5, RARA, E2F8, VDR, SOX6, GLI3, KDM5A, CDK9, FOSL1, JUNB, POU5F1, HSF1, FOXH1, HDAC8, GTF2F1, FOXC1, HNF4A, TFAP2A, CRY1, PAX6, ZNF274, KLF3, FOXD3, TEAD4, NFATC1, ZNF706, SETDB1, JUN, MYF5, KDM5B, ASH2L, CLOCK, RUNX3, DUX4, THAP11, TFE3, NR4A1, ELK1, CEBPA, L3MBTL2, MYBL2, WT1, BRF2, RFX5, POU3F2, BHLHE40, ISL1, HHEX, PML, TCF4, YBX1, PRDM1, SMARCA4, NFIL3, MBD3, NKX2-2, TBX3, ELF1, MYC, AATF, HES1, PDX1, TCF7L2, BARX2, NELFE, SMARCB1, NRF1, MAFK, NR2C2, HOXA1, TGIF2, CREB3, FOXM1, IRF3, OLIG2, EGR2, ZSCAN4, SNAI1, DMRT1, HOXA10, BMI1, IKZF1, NFYB, GATA2, CTBP1, SIRT6, PAX5, ARID3A, CEBPD, SALL1, MEF2C, GRHL2, CHD4, TAL1, PPARG, CBX3, ELF4, BRF1, E2F4, KLF1, EOMES, IRF4, RXRA, KLF14, FOXA1, TEAD2, SNAPC1, SPI1, CDX2, RARG, ARNT, ELK3, ZNF426, KLF15, PITX3, STAT3, JUND, TSHZ1, TBX5, DLX1, GABPA, TAF7, FOXP1, EBF1, SALL4, KLF11, TP73, ERG, TAF1A, CREB1, FOXA2, CBX8, KLF12, STAT5A, RFX2, MEF2A, NANOG, MEIS1, E2F3, SMAD1, HOXA7, GTF2B, SMAD2, MAX, HMGB2, GATA6, SAP30, AR, E2F1, MYOD1, PAX8, CTCFL, ETV1, ELL2, ZBTB7A, PBX3, ZNF384, BANP, MXD3, ZBTB33, FEV, GLIS2, HEY1, LEF1, FOS, ASCL2, BARHL1, SOX10, ETV5, RAD21, SOX11, HOXC9, EHF, RBBP5, IRF5, BACH1, FLI1, TRIM28, ELF5, SLBP, BATF3, FOXP3, SUZ12, EGR1, TBXT, GATA1, ATF4, RUNX1, TCF12, TLX1, GTF3C5, IRX3, REST, ETV4, LHX4, STAT4, SOX15, UBTF, STAG1, SMAD4, OTX2, RNF2, NR2F2, GATA3, RUVBL2, CTCF, BCL6, KLF8, MSX2, HOXC5, NEUROD1, SNAPC4, ID3, FOXO3, ZBTB44, ZNF263, SNAI2, POU2F2, MLLT1, ETS2, HDAC2, POLR3A, ZNF217, LMO2, NFIB, CUX1, CTBP2, NFYA, PRDM2, ATF2, IRF1, THRA, NKX2-5, NEUROG3, ZNF281, KLF4, MYB, ESRRA, ELF2, SIX1, H2AZ1, BATF

Column: 12859_2022_4924_MOESM2_ESM.xls-Each_ChIP-seq_data_set-Unnamed_1
Caption: targets among genes that responded to TF induction was statistically evaluated using PAGE method [**2**]  Additional file 2: Regulated targets of transcription factors identified based on each ChIP-seq data set. The second worksheet includes counts of ChIP-seq data sets that yielded some regulated target genes for each TF
Genes (351): SIRT6, HDAC8, FOSL2, TBXT, PITX2, GTF3C5, TCF4, POU5F1, STAG1, THAP11, ETV5, DMRT2, IKZF1, BHLHE40, SNAPC1, ZNF426, PRDM2, HNF1A, LMO2, GLIS2, PAX8, TAF1A, HES1, KLF8, ATF2, BRF1, SALL1, JUND, HEY1, PATZ1, RUNX3, NELFA, POLR3A, LHX2, ZBTB3, NFYA, L3MBTL2, SAP30, EHF, LMO1, SMAD7, HOXA1, NR3C1, H2AZ1, KLF15, PML, ELK1, ATOH1, THAP7, MEF2A, ZKSCAN1, DLX3, MYF5, ZBTB45, TBX3, SMAD3, BANP, SIX5, ATF4, HOXA7, TGIF1, SMAD2, DLX5, IKZF5, FOS, KLF14, KDM1A, SPIB, MYB, CBFB, NR2C2, NFIC, ZSCAN4, MBD3, MEF2C, ETV1, YY1, MYCN, NKX2-1, ID1, ESRRA, BATF, ZNF274, MXI1, RUNX1, TEAD4, ELF5, FOXO3, SOX9, KLF1, FOXM1, POU3F2, HDAC2, ZBTB33, ESRRG, REST, SMC3, SMAD5, KDM5B, GTF2F1, CEBPB, SNAI2, TSHZ1, NRF1, NR4A2, TFAP2C, RNF2, TFE3, STAT4, ASH2L, UBTF, SIX1, FOXD1, IRF5, ASCL1, PITX3, HOXA10, ESRRB, OTX1, FOXH1, NSD2, NEUROG2, CBX3, CTCF, PDX1, MEIS2, NFIB, NFE2L1, KLF4, EGR1, BACH1, NR2F2, TGIF2, RFX5, CBX2, LHX3, ETV6, SMAD4, GABPA, ZBTB7A, NEUROG1, ELL2, CRY2, FOXG1, CTBP2, TFAP4, GATA3, KLF12, GATA1, RBBP5, THAP1, FEV, NKX2-2, DUX4, ZNF706, CDK9, LHX1, DLX6, IRX2, GTF2B, HMGXB4, TBX5, MLLT1, JUNB, CTBP1, KLF9, NEUROG3, KDM5A, KLF5, ASCL2, BMI1, NKX2-5, WT1, SLBP, HOXA3, PPARG, ARNT2, ZNF384, CDX2, ZBED4, ID3, CUX1, STAT5A, TP53, DLX4, BCL6, TP73, HOXA2, DLX2, ESR1, ATF3, FOSL1, USF1, NFYB, ETV4, HDAC6, BARX2, E2F1, HES6, E2F4, IRF3, CHD1, RUVBL2, SNAI1, NFIA, SOX17, LHX4, TAL1, NELFE, RAD21, E2F5, HOXC5, PRDM1, SOX5, ETS1, ZNF263, HSF1, VDR, SMARCB1, ERG, BRF2, ARID3A, AATF, HMGN1, HHEX, HMGA1, ZNF281, IRF4, GLI1, CEBPA, FOXA1, CTNNB1, RXRA, MEIS1, FOXC1, CTCFL, MYC, FLI1, SATB1, KLF6, FOXD4L3, SPI1, SOX15, ELF4, WRNIP1, HDAC3, EED, NEUROD1, KLF11, HMGA2, OLIG2, OVOL2, EGR2, NFIL3, RARA, PPARA, MXD3, CEBPD, ELK3, SOX2, TFAP2A, SIRT3, SOX10, CRY1, MSX2, NEUROD4, PBX1, IRF1, BARHL2, NR2F1, RFX2, DMRTC2, FOXP3, CHD5, SNAPC4, RARG, ZBTB44, IRF2, TEAD2, MYBL2, EOMES, SUZ12, NANOG, PAX6, ZNF217, GRHL2, ATF1, KAT8, TCF7L2, FOXP1, ELF2, NEUROD2, MAX, CREB1, OTX2, CHD4, E2F3, TAF7, HNF4A, E2F6, BATF3, ELF1, KLF2, LHX5, MYOD1, THAP3, GATA6, NEUROD6, NFATC1, TLX3, FOXD3, YBX1, ETS2, STAT3, PHF8, SALL4, SOX11, HMGB2, POU2F2, SETDB1, PAX5, HOXA9, THRA, GATA2, AR, FOXA2, HOXC9, TCF15, SREBF2, CREB3, TRIM28, KLF3, CBX8, ZSCAN5A, SIN3A, JARID2, DMRT1, SRF, SMARCA4, THAP10, E2F7, SMAD1, USF2, MSC, MAFK, ISL1, SOX6, EBF1, TCF12, TFAP2B, JUN

Column: 12859_2022_4924_MOESM2_ESM.xls-Counts_of_ChIP-seq_data_sets-Counts_of_ChIP-seq_data_sets_that_successfully_yielded_some_regulated_targets_for_each_TF
Genes (320): FOSL1, E2F5, HHEX, VDR, ELF4, HMGA2, MYCN, FOS, NKX2-5, FOXO3, NEUROG2, HDAC2, AR, NR2F1, THAP10, ATOH1, STAT3, BATF, NKX2-2, SMAD2, SOX15, MAFK, ZNF426, GATA6, ZNF281, SALL1, BCL6, SIRT3, KLF8, HNF4A, ELF1, SOX11, UBTF, FOXM1, SNAPC4, OTX1, NFIA, HOXA10, KLF6, MAX, RBBP5, TBX5, THRA, ISL1, FOSL2, SALL4, NANOG, NR4A2, BANP, RXRA, RAD21, CBX8, BMI1, HDAC8, CTBP2, TAF7, GTF2F1, MYBL2, TAF1A, LHX5, L3MBTL2, GATA2, TGIF2, KLF3, NFE2L1, CBX2, KLF11, IKZF5, FOXA2, THAP1, KLF15, ETV6, CUX1, RARG, WT1, ESRRG, SOX2, JUND, SLBP, TP73, SIRT6, KLF4, ELL2, MYOD1, KAT8, CREB3, DLX4, THAP7, POU2F2, CHD4, TFAP2A, PITX3, RUVBL2, MYF5, ZBTB7A, NFIB, MYC, ETV1, PRDM1, ATF4, ATF1, EGR2, POU3F2, CBX3, SATB1, PATZ1, IRF1, FOXD3, ID1, EGR1, NR2F2, DUX4, ZBTB33, RARA, HMGXB4, CREB1, KLF1, CTCF, FOXP1, TGIF1, IKZF1, MEIS1, FOXH1, FOXP3, TCF4, FOXD1, GTF2B, PAX8, SMAD7, FLI1, GABPA, TLX3, ETS1, NEUROD6, BACH1, KLF2, THAP3, PBX1, IRF3, NR2C2, OVOL2, SOX5, ASCL1, ATF3, E2F6, LMO2, SMAD5, BHLHE40, ZBTB44, LHX3, SETDB1, PDX1, JUN, CEBPB, KLF5, USF2, TCF12, ASCL2, PITX2, CEBPD, HES6, KDM5B, SMAD4, PRDM2, E2F1, NFIL3, LHX2, SMARCB1, TFAP4, NFATC1, RFX2, CEBPA, THAP11, ZBTB45, NKX2-1, SRF, ZKSCAN1, SOX10, SNAI2, SPI1, TBXT, TFAP2B, NELFA, NEUROG3, NEUROD1, POLR3A, ARNT2, SMARCA4, KLF14, MEF2A, RNF2, SOX6, E2F4, IRF2, ELF5, HOXA9, CTNNB1, DMRT1, EED, ESRRA, OLIG2, IRF4, MYB, SMC3, DLX3, E2F7, PML, CTCFL, RFX5, SIX5, NELFE, LMO1, SOX9, NFIC, GATA1, ERG, GRHL2, CTBP1, TFE3, TEAD2, PPARG, SMAD3, MXI1, MBD3, HEY1, REST, WRNIP1, HOXA2, IRF5, ESRRB, TFAP2C, CDK9, SAP30, TAL1, EHF, ZNF263, ETV4, HOXA1, PAX6, SNAPC1, ZSCAN5A, ELK1, NR3C1, NSD2, HES1, STAT5A, TF, KLF9, OTX2, SIN3A, NEUROD4, GLIS2, PAX5, MEF2C, SNAI1, NRF1, CHD5, TEAD4, CDX2, LHX1, HDAC6, HNF1A, SIX1, HOXA7, PPARA, JARID2, USF1, TP53, GATA3, TCF15, KDM1A, JUNB, FOXC1, TSHZ1, FOXA1, SOX17, TCF7L2, ATF2, HSF1, AATF, STAG1, CHD1, BRF1, KLF12, YBX1, MEIS2, YY1, SMAD1, POU5F1, PHF8, SUZ12, HDAC3, SPIB, ESR1, SREBF2, LHX4, ARID3A, CRY1, NEUROD2, MSC, E2F3, FEV, NEUROG1, RUNX3, ASH2L, ZNF274, HOXA3, TRIM28, EBF1, H2AZ1, IRX2, EOMES, ZBED4, HMGN1, ZBTB3, TBX3, ZSCAN4, GTF3C5, CRY2, RUNX1

Column: 12859_2022_4924_MOESM6_ESM.xls-Sheet1-Additional_file_6_Comparison_of_lists_of_regulated_target_genes_generated_in_this_paper_with_existing_darabases
Caption: and ART-TF for the same TF and direction of gene expression change (Additional file **6**)  Additional file 6: Comparison of lists of regulated target genes generated here (ART-TF) with existing databases
Genes (294): SNAPC1, NFIA, HSF1, AR, ETV4, WT1, SNAI1, SPI1, ARNT2, E2F5, KLF5, HMGN1, HMGA2, FOSL2, HOXA1, BCL6, PDX1, GTF3C5, NANOG, EED, OVOL2, TAL1, NFATC1, RUNX1, SIX5, BMI1, PITX2, MYB, ZBTB44, ZBTB7A, SUZ12, CTCFL, RUVBL2, ESRRB, FLI1, TCF4, SPIB, REST, ZNF263, ETV6, H2AZ1, FOSL1, PRDM2, SALL4, HDAC3, TP53, STAT5A, HEY1, KLF4, HES1, THRA, EOMES, FOXD3, KLF6, NKX2-1, RAD21, PPARG, SOX10, SMARCB1, CEBPA, TSHZ1, CTBP1, TFAP2A, ASCL1, TCF7L2, PATZ1, ISL1, USF1, OTX2, HHEX, NR3C1, SAP30, SNAI2, SIRT3, NELFE, AATF, TCF12, ASH2L, JUNB, FOXP1, MYCN, FOXD1, FOXM1, LHX2, CREB1, NEUROD4, SOX2, GTF2F1, ZNF281, SOX15, SMAD4, HOXA9, CRY1, MSC, FOXA1, RFX2, TBXT, MYC, KLF3, POU2F2, WRNIP1, CEBPD, MEF2A, ELF1, IRF4, CHD4, LMO2, CTNNB1, CTCF, TFAP2C, CDX2, PBX1, IRF5, SMAD5, BRF1, IRF3, IRF1, RFX5, JUND, THAP10, FOS, ZBED4, MAX, BATF, YY1, ATF3, ERG, PRDM1, KLF9, GATA1, GABPA, RBBP5, ETV1, CTBP2, NEUROD6, ZBTB33, ATF2, MEF2C, NRF1, NFIL3, CEBPB, EBF1, TEAD2, ELL2, HDAC6, CBX8, HMGXB4, MBD3, IRF2, SOX17, JUN, LHX1, SIRT6, E2F7, NEUROD1, CUX1, TEAD4, ZBTB45, LMO1, CBX3, NR2C2, KLF11, ZBTB3, FOXA2, HNF1A, NEUROG2, CHD1, SETDB1, ESRRA, UBTF, PAX6, IRX2, NSD2, MEIS2, SOX6, TFAP4, NEUROG1, VDR, E2F1, LHX3, BHLHE40, ASCL2, SMAD2, THAP7, SLBP, NEUROD2, ATF4, TCF15, PPARA, KLF2, HOXA7, STAG1, CBX2, GATA3, POLR3A, TGIF2, RNF2, BANP, NR4A2, SMC3, NR2F2, NFIC, SOX5, HDAC2, RARA, FOXC1, E2F4, RARG, E2F3, SMARCA4, BACH1, GRHL2, SNAPC4, KLF8, NR2F1, DLX3, ZSCAN5A, MEIS1, FOXP3, OLIG2, FOXO3, ZKSCAN1, ZNF426, RUNX3, SOX11, PHF8, EGR1, PAX5, KLF1, MXI1, THAP1, NKX2-5, MYF5, ESR1, ELF5, DMRT1, SRF, THAP11, SMAD7, MAFK, TAF7, ELK1, GTF2B, SOX9, THAP3, TFE3, ELF4, FEV, POU3F2, IKZF1, EGR2, KDM5B, NFIB, SALL1, NELFA, L3MBTL2, CREB3, STAT3, TLX3, RXRA, GLIS2, MYOD1, ZNF274, TP73, SMAD1, USF2, GATA6, KAT8, LHX5, TBX3, TBX5, ETS1, CRY2, E2F6, MYBL2, SATB1, JARID2, SMAD3, HNF4A, SREBF2, ATF1, POU5F1, CHD5, TAF1A, HDAC8, SIN3A, PAX8, KLF15, GATA2, PML, TFAP2B, ZSCAN4, TRIM28, CDK9

Column: 12859_2022_4924_MOESM3_ESM.xls-Sheet1-Additional_file_3_Surrogate_ChIP-seq_data_for_finding_indirect_regulated_targets
Caption: gene family as the induced TF, or interacts with the induced TF (Additional file **3**)  Additional file 3: Surrogate ChIP-seq data for finding indirect regulated targets of transcription factors
Genes (129): SMAD2, PRDM1, GATA2, PRDM2, LHX3, ZBTB3, CHD5, FOSL1, TCF12, TEAD4, KLF4, KLF5, THAP1, E2F4, EGR2, ATF4, MEIS1, ZBTB33, CEBPD, CEBPA, GATA1, SALL1, ZBTB7A, TRIM28, DLX1, HDAC2, SIX1, CEBPB, RFX1, NR2F1, ATF1, CREB1, NEUROG2, CREB3, HOXC5, TLX1, SMAD1, HNF1A, ID3, HES1, NEUROG3, FOSL2, HNF4A, ATF2, RFX2, SIX5, KLF12, LHX4, SMARCB1, FOXD2, HDAC6, MEF2A, MYC, GLI3, BARHL1, LHX2, PBX3, EGR1, NR4A1, KLF8, NKX2-1, HMGB2, KLF1, NEUROD1, E2F6, OTX2, HOXA1, IKZF1, NKX2-5, LMO1, THAP11, RUNX1, FOXA1, SIRT6, CTBP1, KLF9, RUNX3, CHD4, CTNNB1, KLF15, SMARCA4, CHD1, ATF3, PITX3, HOXA9, JUND, SPI1, KLF6, E2F5, LMO2, TCF7L2, KLF3, KLF14, PPARG, MEF2C, KLF11, FOXA2, SPIB, JUN, HOXA2, ESRRA, CTBP2, BMI1, TGIF2, ARNT, FOS, FOXP3, E2F1, CLOCK, SMAD3, HOXC9, FOXD3, E2F7, E2F8, HOXA7, JUNB, ASCL1, LEF1, ZBTB44, GATA3, GATA4, IRX3, MYCN, SMAD4, DMRT1, NKX2-2, GATA6, HDAC3, NR2F2

Column: 12859_2022_4924_MOESM3_ESM.xls-Sheet1-Unnamed_1
Caption: gene family as the induced TF, or interacts with the induced TF (Additional file **3**)  Additional file 3: Surrogate ChIP-seq data for finding indirect regulated targets of transcription factors
Genes (94): CBX2, SMARCA4, SPIB, ASCL2, LHX3, PITX2, ESRRB, PPARA, GATA2, SMARCB1, TLX3, DMRT2, E2F1, MEF2A, ATF2, CRY2, TCF12, PRDM1, CEBPA, CTNNB1, OTX1, TGIF1, NR2F1, SALL4, HOXA1, NKX2-2, DLX2, MYCN, SIX5, KLF1, THAP3, RFX1, FOXA1, ZBTB33, ZBTB3, PRDM2, FOSL1, NEUROD1, GATA1, FOXA2, ID1, LMO2, CREB3, CTBP2, CREB1, EGR1, NR2F2, CTBP1, SIRT3, RUNX3, SPI1, CHD4, NEUROD2, JUNB, PBX1, MEF2C, LMO1, TEAD2, JUN, SMAD1, RUNX1, ATF1, HDAC2, HDAC3, ZBTB7A, MYC, NR4A2, HES6, ZNF274, HOXC9, NKX2-1, FOXP1, HMGA1, CEBPB, IRX2, RFX2, HNF4A, SIX1, FOXD1, HNF1A, BARHL2, FOS, KLF2, GLI1, CHD1, HOXC5, HOXA2, MEIS2, EGR2, SMAD2, E2F3, IKZF5, ARNT2, LHX2

Column: 12859_2022_4924_MOESM3_ESM.xls-Sheet1-Unnamed_2
Caption: gene family as the induced TF, or interacts with the induced TF (Additional file **3**)  Additional file 3: Surrogate ChIP-seq data for finding indirect regulated targets of transcription factors
Genes (39): HDAC3, TCF15, DLX3, FOXD4L3, HDAC6, ZBTB7A, JUND, HOXA2, LHX4, ESRRG, ATF3, KLF3, LHX1, THAP7, CHD4, NKX2-5, HOXA3, CHD5, GATA3, NEUROD4, GATA2, SMAD2, E2F4, DMRTC2, CEBPB, TCF12, SMAD3, E2F3, ZBTB33, CEBPD, KLF2, ZBTB3, NEUROD2, JUNB, ATF2, FOSL1, NKX2-2, FOSL2, HMGA2

Column: 12859_2022_4924_MOESM3_ESM.xls-Sheet1-Unnamed_3
Caption: gene family as the induced TF, or interacts with the induced TF (Additional file **3**)  Additional file 3: Surrogate ChIP-seq data for finding indirect regulated targets of transcription factors
Genes (27): SMAD4, E2F4, LHX5, ATF3, ATF4, HOXA7, THAP10, HDAC6, JUND, HMGN1, HOXA3, E2F5, FOSL2, GATA3, LHX1, ZBTB7A, KLF3, TCF7L2, HDAC8, DLX4, NEUROD6, SMAD3, ZBTB44, GATA6, NEUROD4, TCF15, KLF4

Column: 12859_2022_4924_MOESM3_ESM.xls-Sheet1-Unnamed_4
Caption: gene family as the induced TF, or interacts with the induced TF (Additional file **3**)  Additional file 3: Surrogate ChIP-seq data for finding indirect regulated targets of transcription factors
Genes (17): HOXA7, SMAD5, THAP11, KLF5, GATA6, NEUROG1, ZBTB45, DLX5, TCF7L2, E2F5, HMGXB4, KLF4, NEUROD6, HOXA9, THAP1, E2F6, LHX5

Column: 12859_2022_4924_MOESM3_ESM.xls-Sheet1-Unnamed_5
Caption: gene family as the induced TF, or interacts with the induced TF (Additional file **3**)  Additional file 3: Surrogate ChIP-seq data for finding indirect regulated targets of transcription factors
Genes (9): SMAD7, KLF6, NEUROG1, HOXA10, E2F7, NEUROG2, E2F6, KLF5, DLX6

Column: 12859_2022_4924_MOESM3_ESM.xls-Sheet1-Unnamed_6
Caption: gene family as the induced TF, or interacts with the induced TF (Additional file **3**)  Additional file 3: Surrogate ChIP-seq data for finding indirect regulated targets of transcription factors
Genes (5): NEUROG3, E2F7, KLF6, KLF8, NEUROG2

Column: 12859_2022_4924_MOESM4_ESM.xls-Sheet1-Additional_file_4_Number_of_regulated_target_genes_of_individual_transcription_factors_combined_from_multiple_ChIP-seq_data_sets
Caption: 351 TFs tested with expected proportion of false positives EPFP ≤ 0.30 (Additional file **4**)  Additional file 4: Number of regulated target genes of individual transcription factors combined from multiple ChIP-seq data sets
Genes (312): BCL6, CTBP1, SMAD3, NELFA, SMAD2, PITX3, CTNNB1, PBX1, PAX6, GTF3C5, HOXA1, CHD1, CDX2, NR4A2, RAD21, SATB1, TFE3, SPIB, FOXA2, JARID2, NSD2, MEF2C, KAT8, SUZ12, TP73, ID1, SRF, E2F7, EGR1, NEUROG3, MAFK, TBXT, CREB3, ASH2L, CEBPD, LHX5, POU2F2, CTCFL, ERG, ESRRA, BHLHE40, STAT5A, WT1, SOX11, GTF2B, LMO2, ATF1, TF, SALL1, TCF4, GATA3, ZNF263, SMARCB1, E2F6, NKX2-5, LHX3, HMGN1, EHF, NELFE, HDAC3, TAF1A, POU3F2, PRDM2, GATA6, SPI1, SIN3A, CREB1, JUN, KLF8, SIRT6, FOXO3, RFX2, NEUROD6, SOX2, ZBTB33, TLX3, CHD5, E2F5, ELF4, NR2F1, NFATC1, HNF1A, STAG1, ATOH1, KLF9, WRNIP1, H2AZ1, LHX2, VDR, OTX2, HDAC2, RFX5, THAP10, ARNT2, HHEX, NEUROD1, CHD4, SALL4, NR2C2, JUNB, TEAD2, MYF5, THAP1, KLF15, CBX8, MYBL2, STAT3, OLIG2, TGIF1, DLX4, SOX6, HES1, TCF12, NFIC, RUNX1, RARA, IRF5, SNAI1, JUND, ELK1, TEAD4, BANP, SOX15, NFE2L1, HMGA2, KLF3, TFAP2C, NFIA, HOXA7, PML, HNF4A, ELF5, ATF2, THAP7, ZNF281, ESR1, L3MBTL2, NR2F2, TP53, CRY2, CBX2, MEF2A, FOSL2, LMO1, FOXD1, SNAI2, ETV1, OTX1, IKZF1, KLF6, USF2, RARG, GATA1, MBD3, NANOG, GABPA, TAF7, E2F3, E2F4, NKX2-1, ZKSCAN1, OVOL2, EED, BMI1, NEUROG2, HDAC6, AATF, FOXD3, KLF5, SOX9, SIX5, PHF8, FOXC1, ZNF426, IRX2, SOX5, ESRRG, REST, TSHZ1, KLF2, SMARCA4, PAX5, TBX3, PPARA, SNAPC4, ZBTB44, ZSCAN4, SLBP, IRF2, CTCF, ASCL1, HEY1, TFAP4, ETS1, ETV6, CTBP2, MXI1, PPARG, NEUROG1, RNF2, ELF1, NR3C1, HSF1, LHX1, E2F1, FOXH1, SIX1, IRF1, CEBPA, SMAD4, NEUROD2, BATF, KLF4, BRF1, MYB, THAP3, CDK9, ZSCAN5A, THRA, NEUROD4, ESRRB, LHX4, GTF2F1, ELL2, ATF3, MYCN, KLF11, EGR2, GATA2, SETDB1, TRIM28, ZBED4, SAP30, MYOD1, SOX17, CUX1, USF1, TBX5, MAX, NFIL3, SMAD1, ZBTB7A, EBF1, MSC, TFAP2A, TFAP2B, SNAPC1, PATZ1, PITX2, HOXA9, EOMES, ATF4, FEV, RBBP5, FOSL1, BACH1, NFIB, DLX3, NRF1, POU5F1, GRHL2, FOXM1, ZBTB3, SOX10, TCF7L2, FLI1, THAP11, RXRA, IRF3, MEIS2, ZNF274, ZBTB45, HMGXB4, ETV4, RUVBL2, SMC3, FOXA1, YY1, AR, TAL1, CBX3, CRY1, ISL1, HDAC8, MYC, ASCL2, CEBPB, TCF15, MEIS1, PRDM1, TGIF2, SMAD7, IRF4, PDX1, KLF1, FOS, SIRT3, PAX8, DMRT1, DUX4, FOXP3, UBTF, KLF14, SREBF2, GLIS2, POLR3A, SMAD5, KDM5B, KLF12, NKX2-2, RUNX3, FOXP1
